Paper: PMC7881162 (part 1 of 3)
Gene lists read by software from the paper's tables and supplementary files (Rummagene). Names were converted to human gene symbols, whatever the organism studied; row order is not kept.

Column: 41467_2021_21204_MOESM5_ESM.xlsx-Table_SX2_FC_RNAseq_vs_proteom-Protein
Caption: same three GSC lines G561, G564 and G583 treated with 1 μM either GSK591, LLY**2**  Supplementary Data 2
Genes (2455): AAAS AAGAB AAK1 AAMP AAR2 AASS AATF ABCB7 ABCB8 ABCC4 ABCD1 ABCD2 ABCD3 ABCE1 ABCF1 ABCF2 ABCF3 ABI2 ABT1 ACAA1 ACAD8 ACAD9 ACADM ACADS ACAP1 ACAT1 ACBD3 ACLY ACOT2 ACOT8 ACOT9 ACOX3 ACSF2 ACSF3 ACSL1 ACSL3 ACSL4 ACSM5 ACSS2 ACSS3 ACTA1 ACTG1 ACTN1 ACTN2 ACTN4 ACYP1 ADA ADAM9 ADCY3 ADH5 ADIPOR1 ADNP ADPGK ADRM1 AFAP1 AFF4 AGK AGO2 AGPS AGR2 AGRN AGTRAP AHCTF1 AHCY AHDC1 AHR AHSA1 AIDA AIF1L AIMP1 AIMP2 AIP AKAP1 AKAP8 AKT1 ALCAM ALDH2 ALDH5A1 ALDOA ALDOC ALG1 ALG2 ALG3 ALG5 ALG6 ALG9 ALK ALPK1 ALYREF ANAPC5 ANK2 ANLN ANO6 ANXA1 ANXA11 ANXA2 ANXA3 ANXA4 ANXA5 ANXA6 ANXA7 AP1B1 AP1G1 AP1M1 AP1S1 AP1S2 AP2A1 AP2A2 AP2B1 AP2M1 AP2S1 AP3B1 AP3D1 AP3M1 AP3S1 AP3S2 APC APEH APEX1 API5 APMAP APOBEC3H APOE APOO AQR ARCN1 ARF1 ARF4 ARF5 ARF6 ARFGEF1 ARIH2 ARL1 ARL2 ARL3 ARL4C ARL6IP5 ARL8B ARMC1 ARMC5 ARMC6 ARPC2 ARPC3 ARPC4 ARPC5 ARSA ARSB ARSD ARSL ASAH1 ASAP1 ASB1 ASB9 ASCC3 ASF1A ASF1B ASH1L ASH2L ASPG ATAD1 ATG2B ATG3 ATG4C ATG5 ATG7 ATOX1 ATP4A ATP5F1E ATP5ME ATP5MG ATP5MK ATP5PD ATP5PF ATP5PO ATP6V0A1 ATP6V0C ATP6V1D ATP6V1F ATXN10 ATXN2 AUP1 AVL9 B3GALT4 BAD BAG2 BAG3 BANF1 BASP1 BAZ1A BAZ1B BAZ2A BCAM BCAP29 BCAP31 BCAS2 BCAT1 BCAT2 BCCIP BCL10 BCR BDH1 BDH2 BET1 BET1L BICD1 BICD2 BID BIN2 BIRC6 BLMH BLOC1S1 BLVRB BMI1 BMP8A BMS1 BNIP3 BOP1 BPNT1 BPNT2 BPTF BRCA2 BRD3 BRD4 BRD8 BRK1 BROX BSCL2 BST2 BTAF1 BTF3 BUB3 BUD23 BUD31 BZW1 BZW2 C12orf57 C1QBP C1QL1 C2CD2 C5orf15 C6orf58 C9orf78 CAAP1 CADM4 CALD1 CALR CAMLG CANT1 CAP1 CAP2 CAPG CAPZB CARF CARM1 CASP3 CAV1 CBL CBR1 CBR3 CBR4 CBS CBX1 CBX3 CBX5 CBX8 CBY2 CCDC59 CCDC6 CCDC88C CCDC9 CCL18 CCN1 CCN2 CCNA2 CCNF CCNK CCNT1 CCS CCT6A CCZ1 CD101 CD151 CD276 CD2AP CD320 CD34 CD46 CD47 CD58 CD59 CD63 CD70 CD81 CD82 CD9 CD99 CDC16 CDC27 CDC37 CDC40 CDC42 CDC42BPB CDC42EP1 CDC42EP4 CDC5L CDC73 CDH11 CDIPT CDK1 CDK12 CDK2 CDK4 CDK5 CDK6 CDK9 CDV3 CEBPB CEBPZ CELF1 CENPA CENPB CENPC CENPE CENPF CENPH CENPU CENPV CERS1 CERS2 CERS5 CERS6 CETN2 CFDP1 CGAS CGNL1 CHAF1A CHAF1B CHCHD4 CHD1 CHD3 CHD4 CHDH CHERP CHID1 CHMP5 CHMP6 CHMP7 CHP1 CHST3 CIAO1 CIAO2B CIRBP CISD1 CISD2 CISD3 CKAP4 CKAP5 CKLF CKS1B CLCC1 CLCN7 CLGN CLIC1 CLIC4 CLIC6 CLINT1 CLIP1 CLIP2 CLK3 CLN5 CLN6 CLP1 CLPB CLPP CLPX CLSPN CLU CLYBL CMBL CMC1 CMC2 CMTR1 CNDP2 CNIH4 CNN1 CNN2 CNN3 CNOT2 CNOT3 CNOT7 CNOT9 CNPY2 CNPY3 CNPY4 CNTD1 CNTN2 COA3 COA4 COA6 COASY COG1 COG3 COG4 COG5 COG6 COG7 COIL COL4A5 COMT COPA COPB1 COPB2 COPE COPG1 COPS4 COPS5 COPS6 COPS7A COPS7B COPS8 COPZ1 COQ5 COQ8A COQ8B COQ9 CORO7 COTL1 COX15 COX17 COX20 COX5A COX5B COX6C COX7C CPNE1 CPNE2 CPNE3 CPSF1 CPSF2 CPSF3 CPSF4 CPSF6 CPSF7 CPT1A CPT1C CPT2 CPVL CREB1 CRIP2 CRK CRKL CRTAP CRYAB CSK CSMD1 CSMD3 CSN2 CSN3 CSNK2B CSPG4 CSRP1 CSRP2 CSRP3 CSTF1 CSTF2 CSTF3 CTBP1 CTCF CTDP1 CTR9 CTSA CUBN CUL1 CUL2 CUL3 CUL4A CUL5 CUTA CWC15 CWC22 CWC27 CXCR4 CXXC1 CYB5A CYB5B CYCS DACT1 DAD1 DAG1 DAPK3 DBR1 DCAF1 DCAF5 DCAF7 DCAF8 DCAKD DCLK1 DCLK2 DCP1A DCPS DCTD DCTN2 DCTN3 DCTN4 DCTN5 DCTN6 DCUN1D1 DCUN1D5 DCXR DDAH1 DDAH2 DDB1 DDB2 DDI2 DDOST DDR2 DDX1 DDX10 DDX11 DDX17 DDX18 DDX21 DDX23 DDX24 DDX28 DDX3X DDX3Y DDX41 DDX42 DDX46 DDX47 DDX5 DDX50 DDX51 DDX52 DDX54 DDX56 DDX6 DECR1 DECR2 DEGS1 DEK DENR DERL1 DFFA DGUOK DHCR7 DHRS1 DHRS3 DHRS7 DHX15 DHX16 DHX29 DHX30 DHX36 DHX37 DHX38 DHX57 DHX8 DHX9 DIP2A DIP2B DKC1 DKK3 DLD DMAC1 DMAC2 DMAP1 DMXL1 DNAAF10 DNAJC19 DNLZ DNM2 DNMBP DNMT1 DNPEP DOHH DPF3 DPM1 DPM3 DPP3 DPP4 DPP7 DPY30 DR1 DRC9 DRG1 DSG2 DSN1 DSPP DUS2 DUS3L DVL2 DYNC2I1 E2F3 EBNA1BP2 EBP ECEL1 ECH1 ECI1 ECPAS EDC3 EDC4 EDEM3 EDF1 EDIL3 EEA1 EED EEF1A1 EEF1B2 EEF1D EEF1G EEF2 EFCC1 EFEMP1 EFHD2 EFNB2 EFNB3 EHD1 EHD2 EHD4 EHMT1 EI24 EIF1 EIF3A EIF3B EIF3C EIF3D EIF3E EIF3F EIF3G EIF3H EIF3I EIF3J EIF3K EIF3M ELAVL1 ELFN1 ELL2 ELOA ELOB ELOC ELP1 ELP3 EMC1 EMC10 EMC2 EMC3 EMC4 EMC6 EMC7 EMC8 EMC9 EMD ENAH ENPP1 ENPP4 ENY2 EP400 EPDR1 EPG5 EPHA1 EPHA2 EPN1 EPN2 EPPK1 EPS15 EPS8 ERAL1 ERAP1 ERAP2 ERCC3 ERF ERG28 ERH ERI1 ERMP1 ERP29 ERP44 ESF1 ESPN ESRP2 ESYT1 ETFA ETFB ETHE1 ETV6 EVA1A EVA1B EVI2B EWSR1 EXD2 EXOC1 EXOC2 EXOC4 EXOC6 EXOC8 EXOG EYA3 F11R F13B FABP5 FABP7 FADD FADS2 FADS3 FAF1 FAF2 FAHD1 FAIM FAM3C FANCB FARP1 FAT1 FAT3 FBXO10 FBXO3 FBXO41 FDPS FDX1 FEN1 FHAD1 FHL2 FHL3 FIS1 FITM2 FKBP2 FKBP3 FKBP4 FKBP5 FKBP7 FKBP8 FLII FLNA FLNC FLOT1 FLOT2 FMN2 FMNL2 FMNL3 FN3K FNBP4 FOSL2 FOXA2 FOXK1 FOXK2 FPGT FREM1 FREM2 FRG1 FRMD5 FRYL FSCN1 FSIP2 FSTL1 FTO FUBP1 FUBP3 FUS FUT8 FXN FXR1 FXR2 FYCO1 FZD1 FZD7 G3BP1 G3BP2 G6PC3 G6PD GAA GABPA GAK GALC GALE GALK1 GAMT GANAB GAR1 GATA6 GATC GATM GBF1 GBP1 GBP2 GCAT GCC1 GCC2 GCDH GCHFR GCSH GDAP1 GDF15 GDF7 GET4 GFM1 GFPT1 GFPT2 GFRA1 GGCT GGH GGT5 GGT7 GHDC GHITM GID8 GINS3 GINS4 GIPC1 GIPC2 GIT1 GIT2 GKAP1 GLDC GLE1 GLIPR2 GLIS2 GLMN GLOD4 GLRX3 GLRX5 GMDS GMFB GMPPA GMPPB GMPR2 GNA11 GNA13 GNAI2 GNAI3 GNAQ GNL1 GNL3 GNPAT GNPNAT1 GNS GOLM1 GOLM2 GOLT1B GON7 GOPC GOSR1 GOSR2 GPAA1 GPC1 GPC4 GPC6 GPD1L GPD2 GPHN GPKOW GPM6A GPM6B GPN1 GPNMB GPX1 GPX4 GPX7 GPX8 GRB2 GRHL3 GRHPR GRIK1 GRIK4 GRSF1 GRWD1 GSC2 GSDME GSK3B GSPT2 GSTK1 GSTM2 GSTM3 GSTO1 GSTP1 GTF2B GTPBP4 GYS1 H1-0 H1-10 H2AJ H2AX H2AZ1 H2AZ2 HABP4 HACL1 HACL2 HADHA HADHB HAGH HAT1 HAUS8 HAX1 HBS1L HCCS HCFC1 HCLS1 HDAC1 HDAC2 HDAC6 HDDC2 HDGF HDHD3 HDHD5 HEBP1 HEBP2 HERC1 HERC3 HERC4 HEXA HEXB HGS HIBCH HINT1 HINT2 HINT3 HIP1 HK2 HK3 HKDC1 HLTF HM13 HMCES HMGA1 HMGA2 HMGB1 HMGB2 HMGB3 HMGCL HMGN1 HMGN2 HMGN3 HMGN4 HMGN5 HMOX1 HMOX2 HNRNPF HNRNPL HNRNPM HNRNPR HNRNPU HOOK3 HPRT1 HSBP1 HSD17B10 HSDL1 HSDL2 HSPB6 HSPB8 HTRA1 HTRA2 HTT HYOU1 HYPK ICAM1 ICMT IDE IDH3A IDH3G IDI1 IDS IDUA IFI30 IFIT3 IFRD1 IFT27 IFT74 IGBP1 IGF2R IGFBP2 IGFBP5 IGSF8 IKBIP IL18 ILF2 ILK ILKAP IMP3 IMP4 IMPA1 INF2 INIP INPPL1 INTS12 INTS5 INTS8 INVS IP6K1 IPO4 IPO5 IPO7 IPO8 IRAK4 IRF2 IRGQ IRS2 ISCA2 ISCU ISG15 ISL1 ISOC1 ISOC2 IST1 ISY1 ITM2B ITPR1 ITPR3 ITSN2 IVD IWS1 JAG1 JAGN1 JAM3 JMJD6 JUN KANK1 KANK2 KAT7 KCMF1 KCNA6 KCTD5 KDM3B KDSR KEAP1 KHSRP KIF11 KIF14 KIF22 KIF23 KIF2A KIF2C KIF3A KIF4A KIF4B KIF5B KIF5C KIF7 KIFAP3 KIFC1 KLC2 KLC3 KLC4 KLF16 KMT2D KNOP1 KNTC1 KPNB1 KPTN KRI1 KRR1 KRT34 KRT36 KRT7 KRT85 KRT86 KTN1 L1CAM LACTB LAMA1 LAMA5 LAMB1 LAMB2 LAMC1 LAMC3 LAMP1 LAMP2 LARP1 LARP4 LARP7 LAS1L LASP1 LBR LCORL LDHB LEMD2 LEMD3 LEO1 LETM1 LGMN LIMD1 LIMD2 LIMS1 LIN7A LIN7C LLPH LMAN2 LMCD1 LMF2 LMNB1 LMNB2 LMO7 LOXL1 LOXL2 LPP LRBA LRP1 LRP2 LRP8 LRRC1 LRRK1 LRWD1 LSAMP LSG1 LSM1 LSM12 LSM2 LSM3 LSM4 LSM5 LSM6 LSM7 LTBP1 LTBP2 LTBP3 LTV1 LUC7L LUZP1 LY6E LYAR LYPD1 LYRM2 LYRM4 LYRM7 LYST LZIC LZTS1 LZTS3 MAEA MAGOHB MAGT1 MAIP1 MAK16 MALT1 MANF MAP1A MAP1B MAP2 MAP4 MARK2 MARK3 MAST4 MATR3 MBD2 MBD3 MBNL1 MBNL2 MCAM MCAT MCCC1 MCCC2 MCFD2 MCM2 MCM3 MCM3AP MCM4 MCM5 MCM6 MCM7 MCM9 MCMBP MCTS1 MCU MDGA1 MDN1 MEA1 MEAK7 MECP2 MECR MED1 MED19 MED20 MED21 MED22 MED24 MED27 MED29 MED30 MED31 MEPCE MESD MEST MET MFAP1 MFF MFGE8 MFN2 MGARP MGAT2 MGME1 MGMT MGP MGST1 MGST2 MGST3 MICOS13 MICU2 MIEN1 MIF MIPEP MITD1 MKLN1 MKRN2 MKX MLEC MLF2 MLLT11 MLLT6 MMAB MMGT1 MMP14 MMP2 MMP7 MMP9 MOB1A MOB1B MOB4 MOCS3 MOGS MON1B MOV10 MOXD1 MPC1 MPC2 MPHOSPH10 MPI MPRIP MPV17 MRC2 MRE11 MRGBP MRI1 MRM1 MRM3 MRPL58 MRTO4 MSH2 MSH3 MSH4 MSH6 MSI2 MSMO1 MSRA MSRB2 MT-CYB MTA1 MTA2 MTA3 MTCH2 MTCL2 MTDH MTFP1 MTHFS MTMR1 MTOR MTREX MTSS1 MTX1 MTX2 MTX3 MUC16 MUC19 MVP MX2 MXRA5 MXRA7 MYADM MYCBP MYH11 MYH9 MYL5 MYL6 MYL6B MYL9 MYO1B MYO1C MYO1E MYO6 MYO7A MYO7B MYO9B MYOCD MYOD1 MZT2A MZT2B N4BP3 NAA10 NAA15 NAA35 NAA40 NAA50 NAB2 NACA2 NACAD NACC1 NACC2 NAGK NAMPT NAT10 NAT14 NAV3 NBAS NBN NCBP1 NCBP2 NCBP3 NCK1 NCK2 NCKAP1 NCOA5 NCOR1 NCOR2 NCS1 NDE1 NDRG1 NEDD1 NEDD8 NEFL NEFM NEK10 NEK6 NEK7 NEK9 NELFA NELFB NELFE NENF NEURL1 NF1 NFKB2 NFKBIE NFRKB NFS1 NFU1 NFXL1 NFYA NFYB NGDN NGRN NHP2 NHS NIBAN1 NID1 NINJ1 NIP7 NIPBL NIT1 NIT2 NKAP NKRF NLE1 NLRP5 NMD3 NME1 NME2 NMI NMT1 NNMT NOA1 NOB1 NOC2L NOC3L NOC4L NOL10 NOL11 NOL3 NOL7 NOL9 NOLC1 NOM1 NOMO2 NONO NOP10 NOP14 NOP16 NOP2 NOP53 NOP56 NOP58 NOP9 NOS1AP NOSIP NOVA2 NPC1 NPC2 NPHS1 NPLOC4 NPM3 NPR3 NPTN NQO1 NR3C1 NRBP1 NRCAM NRDC NRF1 NSA2 NSD1 NSDHL NSF NSL1 NSRP1 NSUN5 NT5M NTM NTMT1 NTPCR NUB1 NUBP1 NUCB1 NUCB2 NUCKS1 NUDC NUDT16L1 NUDT21 NUDT3 NUDT5 NUDT9 NUFIP2 NUMA1 NUMBL NUP35 NUP37 NUP43 NUP50 NUP54 NUP58 NUP62 NUP85 NUP88 NUP93 NUTF2 NVL NWD1 NXF1 NXN NXNL1 OAS3 OAT ODR4 OGT OPA1 OPCML OPLAH ORC2 OSBP OSGEP OSTC OSTF1 OSTM1 OTOG OTUB1 OTUD4 OVCA2 OXA1L OXLD1 OXSM OXSR1 P3H3 P4HA1 P4HA2 P4HB P4HTM PA2G4 PABPC1 PABPC3 PABPC4 PABPN1 PAF1 PAFAH1B1 PAIP1 PAK1 PAK2 PAK4 PAK6 PALM2AKAP2 PAM16 PANK4 PANX1 PARK7 PARP1 PARP4 PARVA PATL1 PAWR PAXX PBDC1 PBK PBX1 PCBP1 PCBP3 PCCA PCCB PCDH7 PCGF2 PCM1 PCNA PCNP PCNT PCP4 PDCD11 PDCD2 PDCD5 PDCD6 PDCL3 PDE12 PDE1C PDIA3 PDIA4 PDIA5 PDK1 PDK3 PDP1 PDPR PDS5A PDS5B PDXK PDZD2 PEA15 PEAK1 PEBP1 PEF1 PEG10 PELO PELP1 PER1 PEX12 PEX13 PEX14 PEX19 PEX3 PFDN1 PFDN2 PFDN4 PFDN5 PFDN6 PGAM1 PGAM5 PGAP1 PGK1 PGM2 PGP PGS1 PHAX PHB1 PHB2 PHF10 PHF14 PHF3 PHF5A PHGDH PHPT1 PHYH PI4KA PIAS2 PIGK PIGS PIGU PIMREG PIN1 PIR PJA2 PKD2 PKN1 PKN2 PLCB3 PLCD3 PLCG1 PLD3 PLIN3 PLK2 PLOD1 PLOD2 PLOD3 PLPP2 PLPP3 PLRG1 PMM1 PMPCB PMVK PNKP PNMA3 PNO1 PNPO PNPT1 PODXL POLR1C POLR1E POLR1F POLR1G POLR2A POLR2B POLR2C POLR2D POLR2I POLR2J POLR3D POMP POP1 POTEE POTEF PPDPF PPIB PPIC PPID PPIF PPIG PPIH PPIL1 PPIL2 PPIL3 PPIL4 PPM1B PPM1F PPM1G PPM1J PPME1 PPOX PPP1CA PPP1CB PPP1R12A PPP1R2 PPP1R3A PPP2R1A PPP4C PPP4R1 PPP4R2 PPP5C PPP6R1 PPT1 PPTC7 PPWD1 PRAF2 PRAG1 PRAM1 PRCC PRDX1 PRDX2 PRDX4 PRDX6 PREB PRG4 PRKRA PROCR PROM1 PROS1 PRPF19 PRPF3 PRPF31 PRPS1 PRPS2 PRR36 PRRC1 PSIP1 PSMD3 PSMD4 PSMD5 PSMD6 PSMD7 PSMD8 PSMD9 PSME1 PSME2 PSME3 PSME4 PSMF1 PSMG2 PSMG3 PSPC1 PTBP1 PTBP2 PTCD3 PTGES2 PTGFRN PTGR1 PTGR3 PTH PTH2 PTK2 PTK2B PTMA PTMS PTN PTPRA PTPRD PTPRE PTPRJ PTPRN PTTG1 PUF60 PUM1 PUM2 PURA PURB PUS7 PVR PWP1 PWP2 PXDN PXDNL PXMP4 PYCR2 PYGB PYM1 QDPR QSOX1 QSOX2 QTRT2 RAB10 RAB12 RAB13 RAB14 RAB18 RAB1A RAB1B RAB21 RAB23 RAB2A RAB2B RAB31 RAB32 RAB34 RAB35 RAB3A RAB3D RAB4A RAB5A RAB5B RAB5C RAB6A RAB7A RAB8A RAB8B RABL3 RAC1 RAD21 RAD50 RAI1 RAI14 RALA RALB RALY RAP1A RAP2B RAP2C RAPH1 RB1 RBBP4 RBBP5 RBBP7 RBM10 RBM12 RBM17 RBM19 RBM22 RBM27 RBM28 RBM3 RBM33 RBM34 RBM39 RBM4 RBM42 RBM47 RBM6 RBM7 RBM8A RBMS1 RBMS2 RBMS3 RBMX RBMX2 RBP1 RBP2 RBPMS RBX1 RCC1 RCC1L RCC2 RCL1 RCN1 RCN2 RCN3 RCOR1 RCOR3 RDH10 RDH13 RDH14 REEP5 REEP6 RER1 RFC1 RFC2 RFC3 RFC4 RFC5 RFFL RFT1 RFTN1 RFX1 RGS10 RGS11 RHEB RHOA RHOC RHOG RHOJ RHOT2 RIDA RIMS4 RIN1 RING1 RINT1 RMC1 RMDN3 RNF13 RNF25 RNF40 ROBO1 ROCK2 ROMO1 RP2 RPA1 RPAP3 RPF1 RPF2 RPIA RPN1 RPN2 RPP38 RPP40 RPS19BP1 RPTOR RRAD RRAGA RRAGC RRAS RRAS2 RRM1 RRP1 RRP12 RRP15 RRP1B RRP36 RRP8 RRS1 RSAD1 RSF1 RSL24D1 RSRC2 RSU1 RTCA RTCB RTF1 RTF2 RTN1 RTN4R RTRAF RUFY1 RUFY3 RUNX2 RWDD1 RWDD4 S100A6 S100B SAAL1 SACS SAE1 SAFB SAFB2 SAMM50 SAP18 SAP30 SAR1A SAR1B SARNP SART3 SBDS SBNO2 SCAF8 SCAP SCARF2 SCD5 SCFD2 SCG2 SCN1A SCO1 SCO2 SCPEP1 SCRIB SCRN1 SCYL1 SDC1 SDC2 SDC4 SDF2 SDHA SDHB SDSL SEC13 SEC62 SEC63 SELENOH SELENOI SELENOK SELENOO SELENOS SELENOT SERF2 SERPINE1 SESN1 SET SETD5 SF3A1 SF3A2 SF3A3 SF3B1 SF3B2 SF3B3 SF3B4 SF3B5 SFPQ SFTPD SFXN1 SFXN3 SFXN5 SGPL1 SGSM2 SGTA SHPK SIAE SIK3 SIN3A SKIC2 SKIC3 SKIC8 SKP1 SLC25A10 SLC26A3 SLC30A6 SLC30A7 SLC30A9 SLC33A1 SLC44A1 SLFN5 SLIRP SLU7 SMAD2 SMAD4 SMAD5 SMAP1 SMARCB1 SMC1A SMC2 SMC3 SMC4 SMC5 SMC6 SMG8 SMG9 SMIM7 SMNDC1 SMPD1 SMU1 SND1 SNED1 SNRPA SNRPD1 SNRPD2 SNRPD3 SNTB2 SNW1 SNX1 SNX12 SNX18 SNX4 SNX5 SNX6 SNX9 SOAT1 SORBS3 SOS2 SOX2 SOX3 SOX9 SP1 SP3 SP5 SPAG1 SPAG7 SPART SPCS1 SPCS2 SPCS3 SPECC1L SPEN SPG7 SPIN1 SPRY4 SPTA1 SPTBN1 SQOR SRA1 SREK1 SRP14 SRP19 SRP54 SRP68 SRP72 SRPK1 SRPK2 SRPRA SRPRB SRR SRRM1 SRSF1 SRSF2 SRSF3 SRSF4 SRSF5 SRSF6 SRSF7 SRSF8 SRSF9 SRXN1 SS18 SSBP1 SSBP3 SSH2 SSNA1 SSRP1 SSU72 STAG1 STAG2 STAM STAM2 STAT2 STAT3 STBD1 STIM1 STIP1 STK10 STK24 STK3 STK38 STK39 STMN1 STMN3 STMP1 STOM STON2 STRAP STRBP STRN STRN3 STRN4 STT3A STT3B STUB1 STX10 STX12 STX18 STX2 STX3 STX4 STX5 STX6 STX7 STX8 SUCO SUGP1 SUGP2 SULF2 SUMO1 SUMO2 SUMO3 SUN2 SUPT20H SUPT4H1 SUPT5H SUPV3L1 SURF1 SURF4 SURF6 SUSD2 SUZ12 SV2A SVIL SVIP SYAP1 SYCP1 SYDE2 SYK SYMPK SYNC SYNJ1 SYNJ2 SYNM SYNPO SYPL1 SYT11 SYT5 SYTL5 SYVN1 SZRD1 TAB1 TAB2 TACC3 TACO1 TACR1 TADA3 TAF10 TAF15 TAF1A TAF3 TAF4 TAF6 TAF7 TAF8 TAF9 TAMM41 TANC2 TAOK1 TAOK3 TAP1 TAP2 TAPT1 TAS2R20 TASOR TBCA TBCB TBCE TBK1 TBL2 TBL3 TBP TCEA1 TCF25 TCTN1 TDRD6 TDRKH TECR TEF TENM3 TENT4B TERF2 TET2 TEX10 TEX2 TFAM TFAP2E TFB1M TFCP2 TFG TFPI TFPI2 TFRC TGFB2 TGM2 THEM6 THOC1 THOC2 THOC3 THOC5 THOC6 THOC7 THOP1 THSD1 THY1 THYN1 TIA1 TIAL1 TIMM10 TIMM13 TIMM21 TIMM22 TIMM23 TIMM44 TIMM50 TIMM8B TIMM9 TIMP1 TIMP2 TIMP3 TINF2 TIPIN TIPRL TKT TLE3 TLN1 TLN2 TMA16 TMA7 TMBIM1 TMC4 TMC8 TMCO1 TMED1 TMED2 TMED3 TMED4 TMED5 TMED7 TMED9 TMEM9 TMF1 TMOD1 TMOD2 TMOD3 TMTC3 TMUB1 TMX1 TMX2 TMX3 TMX4 TNPO1 TNPO2 TNPO3 TOE1 TOM1 TOMM20 TOMM22 TOMM34 TOMM40 TOMM6 TOMM7 TOP2B TOR1A TOR1B TOR4A TOX4 TP53BP2 TP53RK TPBG TPM2 TPP1 TPP2 TPPP3 TPR TPST2 TPT1 TPX2 TRA2A TRA2B TRABD TRAM1 TRAP1 TRAPPC14 TRIM2 TRIM24 TRIM28 TRIM4 TRIP12 TRIR TRMT1 TRMT11 TRMT1L TRMT44 TRMT61A TRNT1 TRPM5 TRPS1 TRRAP TRUB1 TSEN34 TSFM TSN TSNAX TSPO TSR1 TSR2 TSSC4 TTC1 TTC16 TTC19 TTC38 TTC9B TTC9C TTI1 TTYH3 TUBGCP5 TUFM TWF2 TWSG1 TXLNG TXNIP TXNL1 TXNRD3 TYRP1 U2AF2 U2SURP UACA UAP1 UBA1 UBA3 UBA5 UBAP2 UBE2A UBE2C UBE2H UBE2I UBE2M UBE2N UBE2S UBE2Z UBE4A UBFD1 UBL4A UBL5 UBL7 UBQLN2 UBR5 UBTF UBXN1 UBXN4 UBXN6 UBXN7 UCHL1 UCHL3 UCHL5 UCK2 UFC1 UFD1 UFL1 UFM1 UFSP2 UGDH ULK2 UNC79 UNK UPF1 UPP1 UQCC2 UQCR10 UQCR11 UQCRB UQCRC1 UQCRC2 UQCRH UQCRQ URM1 USE1 USF1 USO1 USP9X UTP15 UTP18 UTP20 UTP23 UTP3 UTP4 UTP6 VAC14 VAMP2 VAMP3 VAMP4 VAMP5 VAMP7 VAMP8 VAPA VAPB VASP VAT1 VAT1L VBP1 VCAM1 VCAN VDAC1 VDAC2 VDAC3 VEZF1 VGLL4 VLDLR VMA21 VMP1 VPS18 VPS25 VPS28 VPS29 VPS45 VPS4A VPS4B VPS51 VPS53 VPS54 VRK1 VSX2 VTI1B VWA8 VWF WASF2 WASL WBP11 WBP2 WDFY1 WDFY4 WDHD1 WDR1 WDR12 WDR18 WDR26 WDR3 WDR33 WDR36 WDR4 WDR43 WDR46 WDR5 WDR70 WDR74 WDR75 WDR77 WDR82 WFS1 WIPF1 WIPF2 WLS WNK2 WNT9A WWTR1 XPC XPO1 XPO7 XPOT XPR1 XRCC1 XRCC4 XRCC5 XRCC6 XRN2 XTBD1 YIF1A YIF1B YIPF2 YIPF3 YIPF5 YIPF6 YKT6 YLPM1 YPEL5 ZAR1 ZC3H3 ZC3H4 ZEB2 ZFP91 ZFPL1 ZFR2 ZFYVE19 ZMAT2 ZMAT3 ZMPSTE24 ZMYM3 ZMYM4 ZNF24 ZW10 ZYX

Column: 41467_2021_21204_MOESM9_ESM.xlsx-Figure_3a-Unnamed_0
Genes (596): ABCB6 ABCC10 ABCD4 ABHD11 ACAD9 ACADVL ACP2 ACSF2 ACSL3 ACTR1B ADAM15 ADAMTS10 ADGRL1 AGA AGER AGRN AK3 AKAP17A AKR1A1 ALDH1L1 ALG3 AMH ANKZF1 ANTXR1 ARAP3 ARFGAP1 ARHGAP23 ARHGEF11 ARHGEF17 ARHGEF2 ARSA ASF1B ASIC3 ASRGL1 ATAT1 ATP6V0A1 ATP6V1B1 ATP8A1 ATP9B ATXN7L2 AUP1 AVIL B9D1 BAHCC1 BBS4 BCKDK BMP1 BRAT1 BRCA1 BRPF3 BRWD1 C15orf40 C1RL C2CD2 C5orf15 CA9 CACNB1 CAPN7 CAT CC2D2A CCDC146 CCDC154 CCNL2 CCNT2 CDCA4 CDK9 CEBPG CELSR3 CENPH CEP250 CFB CGREF1 CHD1L CHID1 CHMP4A CHN1 CIZ1 CLASRP CLCN6 CLDN11 CLDN15 CLEC11A CLGN CLIP3 CLN6 CLYBL CNPY3 CNPY4 CNTNAP3B COA5 COG7 COMMD10 COPZ2 CPA4 CPNE1 CREBZF CRYL1 CTSK CUL7 CYB561A3 CYP27B1 CYTH2 DBNL DCAF16 DCLK2 DDR1 DDX1 DDX19A DDX23 DDX41 DDX46 DDX51 DDX55 DECR1 DENND4B DENND5A DGKA DGKH DHPS DHX34 DHX38 DLG4 DMAC1 DMAC2L DNAH2 DNAJC16 DNAJC17 DNAJC24 DNAJC30 DNHD1 DONSON DOP1A DPM1 DPM3 DPY19L3 DRAM2 DSE DTL DVL2 DYNC2I2 DZIP1 EEF1A1 EEF2K EIF4G3 EMC1 ENC1 ENDOV ENOX2 ENSA EPHX2 ERLIN1 ERMP1 ETHE1 F11R FADS1 FADS3 FAH FAM111B FAM114A2 FAM120AOS FAM193B FANCI FBLN7 FBXO32 FBXW8 FCGR2A FHOD1 FKBP2 FKBP3 FLII FMOD FNBP1 FNIP1 FNTA FPGS FSCN2 FUCA1 G6PD GAA GALK1 GALNT11 GANC GBA2 GDF11 GDI1 GFAP GFUS GGCX GHDC GINS4 GLB1L GMPPB GNL3 GNRH1 GOLGA3 GOSR2 GPAA1 GPC6 GPR155 GSDMB GSTM3 GUCY1A2 H2AX H2AZ1 HDAC10 HDHD2 HECTD4 HGH1 HGS HIBADH HLA-B HLA-F HMGB3 HMGN5 HNRNPR HPF1 HPS1 HSD17B4 HTT ICAM1 IDH3B IFFO1 IFI30 IFI35 IFITM10 IFT52 IGDCC4 ILDR2 ILKAP INPPL1 IPO9 IQCN IRAK1 IRF7 ITGA2 ITGA3 KANSL2 KCNIP1 KCNJ14 KCTD13 KDELR3 KIAA0319L KIAA1755 KIF20B KIF5A KLHDC7A KLHL17 KLHL36 KMT2B KMT2C KRIT1 KRT8 L3MBTL1 LAMA5 LCA5L LCAT LHFPL4 LIME1 LLGL1 LMAN2 LMF2 LONP1 LONRF2 LPP LRIG2 LRIG3 LRP2BP LRRC37B LRRCC1 LSG1 LTB4R LTB4R2 LY6G5B LYPLAL1 LYRM1 LYST MAMDC4 MAN2B1 MANBA MAP2K6 MAP3K6 MAP3K9 MAP6 MAPK8IP3 MBTPS1 MCM8 ME2 MED22 METTL16 MEX3A MICALL2 MIDEAS MMAB MMP24 MPI MRPL1 MRPL54 MSANTD2 MTMR9 MTURN MYBL2 MYO18A MYO1C MYSM1 NADK NAIP NBPF11 NBPF12 NCAPG NDUFAF3 NDUFB1 NECAB3 NEIL3 NELFCD NEURL4 NFKBID NHS NIT1 NIT2 NKTR NOM1 NOP2 NOP56 NSRP1 NTAN1 NTRK3 NUCB2 NUDT16L1 NUP160 OAS2 OGDHL ORMDL2 OSBPL7 OXCT1 P2RX4 P3H1 PAN2 PAPLN PARL PARP12 PCDHGB7 PCK2 PDE1C PDGFD PELI3 PER2 PES1 PEX26 PEX39 PHC3 PHF7 PHKA2 PHLDB1 PHPT1 PHTF1 PHTF2 PIDD1 PIEZO1 PIGN PIGP PIGQ PINX1 PITPNM2 PKD1L2 PLA2G12A PLCG1 PLEKHG5 PLPBP PLSCR1 PODXL POGLUT2 POLA1 POLA2 POLD1 POLDIP3 POLG POLH POP5 PPA2 PPDPF PPP1R11 PRAF2 PRIM1 PRIM2 PRP4K PRPF3 PRPF38B PRPF39 PRPF6 PRPF8 PRRT2 PSMB8 PSMC3IP PSMD9 PTBP2 PTGDS PTK2B PTP4A3 PTPRU PTRH1 PUS7 PYCR1 PYCR3 PYGL RAB15 RAB29 RABAC1 RAD52 RAD54L2 RASAL2 RASL12 RBM25 RBM3 RBM33 RBM39 RDM1 RFXANK RHOQ RIPOR3 RMI2 RMND1 RNFT1 RPA3 RPS6KB1 RRM2 RRN3 RRP7A RSKR SAMHD1 SAP25 SART1 SAT1 SBNO2 SCAPER SCARB1 SCART1 SDF4 SEC24C SELENOO SEMA3E SERPINA3 SERPINA5 SERPINH1 SETDB1 SF3B1 SFRP4 SFXN2 SH3GLB2 SHMT1 SIAE SIRT7 SKA2 SLC12A4 SLC16A13 SLC18B1 SLC20A2 SLC22A4 SLC25A10 SLC25A34 SLC25A37 SLC26A6 SLC33A1 SLC33A2 SLC35E3 SLC37A4 SLC38A3 SLC46A1 SLC47A1 SLC4A11 SLC50A1 SLC9D1 SMIM10L1 SMNDC1 SNF8 SNRNP200 SNX29 SNX32 SOCS7 SOX21 SPON2 SRBD1 SREK1 SRRM1 SSU72 STARD9 STK11IP STK33 STK4 STX16 STX1A SUMF1 SYNPO TAF1 TAF10 TAF15 TAF1D TAF9B TALDO1 TBC1D1 TBCD TCN2 TENM1 TENT2 TENT5A TGFB1I1 TGM2 THBS1 THTPA TIMELESS TINF2 TJAP1 TLCD2 TMEM107 TMEM141 TMEM154 TMEM175 TMEM208 TMEM63A TMEM81 TNFAIP3 TNFRSF25 TNXB TOP3B TP53 TPGS2 TRAFD1 TRAPPC6B TRIM22 TRIM47 TRIO TRIOBP TRNAU1AP TRNT1 TSC1 TSC2 TSPAN31 TSPAN6 TTBK1 TTC17 TUBA1A TUBGCP3 TUBGCP6 TXNDC12 U2AF1 UAP1L1 UBAP2L UBE2G2 UBE2O UBE2Z UCP2 UGGT2 ULK3 UNC13A UQCRC1 USP13 USP16 USP36 USP5 USPL1 UTP14A VCAM1 VWA1 VWDE WASHC2C WDFY1 WDR19 WDR46 WDR91 WHRN WNK4 WSCD1 XAB2 XBP1 XPNPEP3 ZBED1 ZBED6 ZBTB18 ZDHHC2 ZDHHC6 ZMYM6 ZNF202 ZNF219 ZNF224 ZNF263 ZNF276 ZNF284 ZNF302 ZNF334 ZNF337 ZNF507 ZNF518A ZNF557 ZNF737 ZNF862 ZNG1E ZRANB2

Column: 41467_2021_21204_MOESM9_ESM.xlsx-Figure_3b-Unnamed_2
Genes (597): ABCB6 ABCC10 ABCD4 ABHD11 ACAD9 ACADVL ACP2 ACSF2 ACSL3 ACTR1B ADAM15 ADAMTS10 ADGRL1 AGA AGER AGRN AK3 AKAP17A AKR1A1 ALDH1L1 ALG3 AMH ANKZF1 ANTXR1 ARAP3 ARFGAP1 ARHGAP23 ARHGEF11 ARHGEF17 ARHGEF2 ARSA ASF1B ASIC3 ASRGL1 ATAT1 ATP6V0A1 ATP6V1B1 ATP8A1 ATP9B ATXN7L2 AUP1 AVIL B9D1 BAHCC1 BBS4 BCKDK BMP1 BRAT1 BRCA1 BRPF3 BRWD1 C15orf40 C1RL C2CD2 C5orf15 CA9 CACNB1 CAPN7 CAT CC2D2A CCDC146 CCDC154 CCNL2 CCNT2 CDCA4 CDK9 CEBPG CELSR3 CENPH CEP250 CFB CGREF1 CHD1L CHID1 CHMP4A CHN1 CIZ1 CLASRP CLCN6 CLDN11 CLDN15 CLEC11A CLGN CLIP3 CLN6 CLYBL CNPY3 CNPY4 CNTNAP3B COA5 COG7 COMMD10 COPZ2 CPA4 CPNE1 CREBZF CRYL1 CTSK CUL7 CYB561A3 CYP27B1 CYTH2 DBNL DCAF16 DCLK2 DDR1 DDX1 DDX19A DDX23 DDX41 DDX46 DDX51 DDX55 DECR1 DENND4B DENND5A DGKA DGKH DHPS DHX34 DHX38 DLG4 DMAC1 DMAC2L DNAH2 DNAJC16 DNAJC17 DNAJC24 DNAJC30 DNHD1 DONSON DOP1A DPM1 DPM3 DPY19L3 DRAM2 DSE DTL DVL2 DYNC2I2 DZIP1 EEF1A1 EEF2K EIF4G3 EMC1 ENC1 ENDOV ENOX2 ENSA EPHX2 ERLIN1 ERMP1 ETHE1 F11R FADS1 FADS3 FAH FAM111B FAM114A2 FAM120AOS FAM193B FANCI FBLN7 FBXO32 FBXW8 FCGR2A FHOD1 FKBP2 FKBP3 FLII FMOD FNBP1 FNIP1 FNTA FPGS FSCN2 FUCA1 G6PD GAA GALK1 GALNT11 GANC GBA2 GDF11 GDI1 GFAP GFUS GGCX GHDC GINS4 GLB1L GMPPB GNL3 GNRH1 GOLGA3 GOSR2 GPAA1 GPC6 GPR155 GSDMB GSTM3 GUCY1A2 H2AX H2AZ1 HDAC10 HDHD2 HECTD4 HGH1 HGS HIBADH HLA-B HLA-F HMGB3 HMGN5 HNRNPR HPF1 HPS1 HSD17B4 HTT ICAM1 IDH3B IFFO1 IFI30 IFI35 IFITM10 IFT52 IGDCC4 ILDR2 ILKAP INPPL1 IPO9 IQCN IRAK1 IRF7 ITGA2 ITGA3 KANSL2 KCNIP1 KCNJ14 KCTD13 KDELR3 KIAA0319L KIAA1755 KIF20B KIF5A KLHDC7A KLHL17 KLHL36 KMT2B KMT2C KRIT1 KRT8 L3MBTL1 LAMA5 LCA5L LCAT LHFPL4 LIME1 LLGL1 LMAN2 LMF2 LONP1 LONRF2 LPP LRIG2 LRIG3 LRP2BP LRRC37B LRRCC1 LSG1 LTB4R LTB4R2 LY6G5B LYPLAL1 LYRM1 LYST MAMDC4 MAN2B1 MANBA MAP2K6 MAP3K6 MAP3K9 MAP6 MAPK8IP3 MBTPS1 MCM8 ME2 MED22 METTL16 MEX3A MICALL2 MIDEAS MMAB MMP24 MPI MRPL1 MRPL54 MSANTD2 MTMR9 MTURN MYBL2 MYO18A MYO1C MYSM1 NADK NAIP NBPF11 NBPF12 NCAPG NDUFAF3 NDUFB1 NECAB3 NEIL3 NELFCD NEURL4 NFKBID NHS NIT1 NIT2 NKTR NOM1 NOP2 NOP56 NSRP1 NTAN1 NTRK3 NUCB2 NUDT16L1 NUP160 OAS2 OGDHL ORMDL2 OSBPL7 OXCT1 P2RX4 P3H1 PAN2 PAPLN PARL PARP12 PCDHGB7 PCK2 PDE1C PDGFD PELI3 PER2 PES1 PEX26 PEX39 PHC3 PHF7 PHKA2 PHLDB1 PHPT1 PHTF1 PHTF2 PIDD1 PIEZO1 PIGN PIGP PIGQ PINX1 PITPNM2 PKD1L2 PLA2G12A PLCG1 PLEKHG5 PLPBP PLSCR1 PODXL POGLUT2 POLA1 POLA2 POLD1 POLDIP3 POLG POLH POP5 PPA2 PPDPF PPP1R11 PRAF2 PRIM1 PRIM2 PRP4K PRPF3 PRPF38B PRPF39 PRPF6 PRPF8 PRRT2 PSMB8 PSMC3IP PSMD9 PTBP2 PTGDS PTK2B PTP4A3 PTPRU PTRH1 PUS7 PYCR1 PYCR3 PYGL RAB15 RAB29 RABAC1 RAD52 RAD54L2 RASAL2 RASL12 RBM25 RBM3 RBM33 RBM39 RDM1 RFXANK RHOQ RIPOR3 RMI2 RMND1 RNFT1 RPA3 RPS6KB1 RRM2 RRN3 RRP7A RSKR SAMHD1 SAP25 SART1 SAT1 SBNO2 SCAPER SCARB1 SCART1 SDF4 SEC24C SELENOO SEMA3E SEPTIN10 SERPINA3 SERPINA5 SERPINH1 SETDB1 SF3B1 SFRP4 SFXN2 SH3GLB2 SHMT1 SIAE SIRT7 SKA2 SLC12A4 SLC16A13 SLC18B1 SLC20A2 SLC22A4 SLC25A10 SLC25A34 SLC25A37 SLC26A6 SLC33A1 SLC33A2 SLC35E3 SLC37A4 SLC38A3 SLC46A1 SLC47A1 SLC4A11 SLC50A1 SLC9D1 SMIM10L1 SMNDC1 SNF8 SNRNP200 SNX29 SNX32 SOCS7 SOX21 SPON2 SRBD1 SREK1 SRRM1 SSU72 STARD9 STK11IP STK33 STK4 STX16 STX1A SUMF1 SYNPO TAF1 TAF10 TAF15 TAF1D TAF9B TALDO1 TBC1D1 TBCD TCN2 TENM1 TENT2 TENT5A TGFB1I1 TGM2 THBS1 THTPA TIMELESS TINF2 TJAP1 TLCD2 TMEM107 TMEM141 TMEM154 TMEM175 TMEM208 TMEM63A TMEM81 TNFAIP3 TNFRSF25 TNXB TOP3B TP53 TPGS2 TRAFD1 TRAPPC6B TRIM22 TRIM47 TRIO TRIOBP TRNAU1AP TRNT1 TSC1 TSC2 TSPAN31 TSPAN6 TTBK1 TTC17 TUBA1A TUBGCP3 TUBGCP6 TXNDC12 U2AF1 UAP1L1 UBAP2L UBE2G2 UBE2O UBE2Z UCP2 UGGT2 ULK3 UNC13A UQCRC1 USP13 USP16 USP36 USP5 USPL1 UTP14A VCAM1 VWA1 VWDE WASHC2C WDFY1 WDR19 WDR46 WDR91 WHRN WNK4 WSCD1 XAB2 XBP1 XPNPEP3 ZBED1 ZBED6 ZBTB18 ZDHHC2 ZDHHC6 ZMYM6 ZNF202 ZNF219 ZNF224 ZNF263 ZNF276 ZNF284 ZNF302 ZNF334 ZNF337 ZNF507 ZNF518A ZNF557 ZNF737 ZNF862 ZNG1E ZRANB2

Column: 41467_2021_21204_MOESM9_ESM.xlsx-Figure_3b-Unnamed_3
Genes (585): ABCB6 ABCC10 ABCD4 ABHD11 ACAD9 ACADVL ACP2 ACSF2 ACSL3 ACTR1B ADAM15 ADAMTS10 ADGRL1 AGA AGER AGRN AK3 AKAP17A AKR1A1 ALDH1L1 ALG3 AMH ANKZF1 ANTXR1 ARAP3 ARFGAP1 ARHGAP23 ARHGEF11 ARHGEF17 ARHGEF2 ARSA ASF1B ASIC3 ASRGL1 ATAT1 ATP6V0A1 ATP6V1B1 ATP8A1 ATP9B ATXN7L2 AUP1 AVIL B9D1 BAHCC1 BBS4 BCKDK BMP1 BRAT1 BRCA1 BRPF3 BRWD1 C1RL C2CD2 CA9 CACNB1 CAPN7 CAT CC2D2A CCDC146 CCDC154 CCNL2 CCNT2 CDCA4 CDK9 CEBPG CELSR3 CENPH CEP250 CFB CGREF1 CHD1L CHID1 CHMP4A CHN1 CIZ1 CLASRP CLCN6 CLDN11 CLDN15 CLEC11A CLGN CLIP3 CLN6 CLYBL CNPY3 CNPY4 CNTNAP3B COA5 COG7 COMMD10 COPZ2 CPA4 CPNE1 CREBZF CRYL1 CTSK CUL7 CYB561A3 CYP27B1 CYTH2 DBNL DCAF16 DCLK2 DDR1 DDX1 DDX19A DDX23 DDX41 DDX46 DDX51 DDX55 DECR1 DENND4B DENND5A DGKA DGKH DHPS DHX34 DHX38 DLG4 DMAC2L DNAH2 DNAJC16 DNAJC17 DNAJC24 DNAJC30 DNHD1 DONSON DOP1A DPM1 DPM3 DPY19L3 DRAM2 DTL DVL2 DYNC2I2 DZIP1 EEF1A1 EEF2K EIF4G3 EMC1 ENC1 ENDOV ENOX2 ENSA EPHX2 ERLIN1 ERMP1 ETHE1 F11R FADS1 FADS3 FAH FAM111B FAM114A2 FAM120AOS FAM193B FANCI FBLN7 FBXO32 FBXW8 FCGR2A FHOD1 FKBP2 FKBP3 FLII FMOD FNBP1 FNIP1 FNTA FPGS FSCN2 FUCA1 G6PD GAA GALK1 GALNT11 GANC GBA2 GDF11 GDI1 GFAP GFUS GGCX GHDC GINS4 GLB1L GMPPB GNL3 GNRH1 GOLGA3 GOSR2 GPAA1 GPC6 GPR155 GSDMB GSTM3 GUCY1A2 H2AX H2AZ1 HDAC10 HDHD2 HECTD4 HGH1 HGS HIBADH HLA-B HLA-F HMGB3 HMGN5 HNRNPR HPS1 HSD17B4 HTT ICAM1 IDH3B IFFO1 IFI30 IFI35 IFITM10 IFT52 IGDCC4 ILDR2 ILKAP INPPL1 IPO9 IQCN IRAK1 IRF7 ITGA2 ITGA3 KANSL2 KCNIP1 KCNJ14 KCTD13 KDELR3 KIAA0319L KIAA1755 KIF20B KIF5A KLHDC7A KLHL17 KLHL36 KMT2B KMT2C KRIT1 KRT8 L3MBTL1 LAMA5 LCA5L LCAT LHFPL4 LIME1 LLGL1 LMAN2 LMF2 LONP1 LONRF2 LPP LRIG2 LRIG3 LRP2BP LRRC37B LRRCC1 LSG1 LTB4R LTB4R2 LY6G5B LYPLAL1 LYRM1 LYST MAMDC4 MAN2B1 MANBA MAP2K6 MAP3K6 MAP3K9 MAP6 MAPK8IP3 MBTPS1 MCM8 ME2 MED22 METTL16 MEX3A MICALL2 MIDEAS MMAB MMP24 MPI MRPL1 MRPL54 MSANTD2 MTMR9 MTURN MYBL2 MYO18A MYO1C MYSM1 NADK NAIP NBPF11 NBPF12 NCAPG NDUFAF3 NDUFB1 NECAB3 NEIL3 NELFCD NEURL4 NFKBID NHS NIT1 NIT2 NKTR NOM1 NOP2 NOP56 NSRP1 NTAN1 NTRK3 NUCB2 NUDT16L1 NUP160 OAS2 OGDHL ORMDL2 OSBPL7 OXCT1 P2RX4 P3H1 PAN2 PAPLN PARL PARP12 PCDHGB7 PCK2 PDE1C PDGFD PELI3 PER2 PES1 PEX26 PHC3 PHF7 PHKA2 PHLDB1 PHPT1 PHTF1 PHTF2 PIDD1 PIEZO1 PIGN PIGP PIGQ PINX1 PITPNM2 PKD1L2 PLA2G12A PLCG1 PLEKHG5 PLPBP PLSCR1 PODXL POGLUT2 POLA1 POLA2 POLD1 POLDIP3 POLG POLH POP5 PPA2 PPDPF PPP1R11 PRAF2 PRIM1 PRIM2 PRP4K PRPF3 PRPF38B PRPF39 PRPF6 PRPF8 PRRT2 PSMB8 PSMC3IP PSMD9 PTBP2 PTK2B PTP4A3 PTPRU PTRH1 PUS7 PYCR1 PYGL RAB15 RAB29 RABAC1 RAD52 RAD54L2 RASAL2 RASL12 RBM25 RBM3 RBM33 RBM39 RDM1 RFXANK RHOQ RMI2 RMND1 RNFT1 RPA3 RPS6KB1 RRM2 RRN3 RRP7A RSKR SAMHD1 SAP25 SART1 SAT1 SBNO2 SCAPER SCARB1 SCART1 SDF4 SEC24C SEMA3E SEPTIN10 SERPINA3 SERPINA5 SERPINH1 SETDB1 SF3B1 SFRP4 SFXN2 SH3GLB2 SHMT1 SIAE SIRT7 SKA2 SLC12A4 SLC16A13 SLC18B1 SLC20A2 SLC22A4 SLC25A10 SLC25A34 SLC25A37 SLC26A6 SLC33A1 SLC33A2 SLC35E3 SLC37A4 SLC38A3 SLC46A1 SLC47A1 SLC4A11 SLC50A1 SLC9D1 SMNDC1 SNF8 SNRNP200 SNX29 SNX32 SOCS7 SOX21 SPON2 SRBD1 SREK1 SRRM1 SSU72 STARD9 STK11IP STK33 STK4 STX16 STX1A SUMF1 SYNPO TAF1 TAF10 TAF15 TAF1D TAF9B TALDO1 TBC1D1 TBCD TBXT TCN2 TENM1 TENT2 TENT5A TGFB1I1 TGM2 THBS1 THTPA TIMELESS TINF2 TJAP1 TLCD2 TMEM107 TMEM141 TMEM154 TMEM175 TMEM208 TMEM63A TMEM81 TNFAIP3 TNFRSF25 TNXB TOP3B TP53 TPGS2 TRAFD1 TRAPPC6B TRIM22 TRIM47 TRIO TRIOBP TRNAU1AP TRNT1 TSC1 TSC2 TSPAN31 TSPAN6 TTBK1 TTC17 TUBA1A TUBGCP3 TUBGCP6 TXNDC12 U2AF1 UAP1L1 UBAP2L UBE2G2 UBE2O UBE2Z UCP2 UGGT2 ULK3 UNC13A UQCRC1 USP13 USP16 USP36 USP5 USPL1 UTP14A VCAM1 VWA1 VWDE WDFY1 WDR19 WDR46 WDR91 WNK4 WSCD1 XAB2 XBP1 XPNPEP3 ZBED1 ZBED6 ZBTB18 ZDHHC2 ZDHHC6 ZMYM6 ZNF202 ZNF219 ZNF224 ZNF263 ZNF276 ZNF284 ZNF302 ZNF334 ZNF337 ZNF507 ZNF518A ZNF557 ZNF737 ZNF862 ZNG1E ZRANB2
